Paper: PMC7518873
Source: Rummagene, which extracts columns of genes from supplementary tables. Genes are given as human symbols even where the study used another organism, and not in the table's order.

Column: abb0205_Table_S1.xls-TFEB_targets-ensembl
Caption: abb0205_Table_S1.xls
Genes (551): ABR, ABRACL, ABRAXAS2, ACBD3, ACOX1, ACP5, ACTR1A, ACYP2, ADM, AFF4, AHRR, AKAP10, AKAP8, ALPK3, AMHR2, ANAPC1, ANK1, ANKLE2, ANKRD12, ANKRD40, ANKRD6, AP1G1, AP3D1, AP5Z1, ARFGEF2, ARHGAP26, ARHGAP35, ARHGEF18, ARK2N, ARL8A, ARL8B, ARSK, ASAH1, ASB6, ASXL2, ATF5, ATG14, ATG2A, ATP1A3, ATP6V0D1, ATP6V1F, ATP6V1H, ATXN1L, ATXN2, AXIN2, B3GNT2, B3GNT8, B3GNT9, BCL2L1, BEX3, BHLHE40, BMPR2, BRD4, BRSK1, C19orf47, C1R, CABLES1, CAP1, CC2D1A, CC2D1B, CCDC120, CCDC178, CCDC6, CCNG1, CCNK, CD164, CD177, CD2BP2, CD68, CDC25A, CDC25B, CDHR1, CDIP1, CDK12, CDK15, CDK4, CELF1, CEMIP, CENPT, CEP250, CERT1, CHAT, CHD4, CHIC1, CHP2, CHRNB2, CLK1, CLN3, CLTA, CLTC, CNOT4, COL5A3, COMMD10, COPB1, COPB2, COPS5, CORO1C, CPEB3, CPNE4, CPPED1, CREB3, CREBZF, CRKL, CRLF3, CSNK1D, CSRNP2, CTSK, CUL5, CYBRD1, CYP20A1, CYP2S1, DAPK1, DAPK3, DCDC2, DCTN4, DDHD1, DDIT3, DDX17, DDX23, DDX42, DDX46, DDX47, DHX16, DHX30, DHX34, DHX58, DHX9, DIDO1, DIRAS3, DLL3, DLX4, DMKN, DNAJA2, DNAJC6, DOCK8, DPP9, DPY30, DTNBP1, DVL2, ECD, EDRF1, EEIG1, EEPD1, EFNA3, EIF3A, EIF3D, EIF4G1, EIF4H, ELOF1, EML2, ENAH, ERAL1, ERCC3, ERP29, ETV3, EXOC6B, EXOC7, FAM50A, FAM53C, FBXO22, FBXO31, FDX2, FEM1B, FGD3, FICD, FLCN, FNDC3A, FNDC5, FTL, FUCA2, FUT1, GABARAPL2, GAD1, GADD45A, GADD45G, GAL3ST4, GALM, GALNT14, GALNT5, GAPVD1, GATAD2B, GCC1, GDAP1, GDF11, GET3, GET4, GID8, GIPC1, GLOD4, GNS, GOLGA3, GORASP2, GOSR1, GOT2, GPATCH1, GPATCH3, GPR158, GPR19, GPRC5A, GRIN2D, GRM4, GSN, GTF2B, GTPBP4, H2BC12, HADHB, HDAC9, HELZ, HERC4, HEXIM1, HINT3, HLA-DMB, HMCES, HNRNPF, HOMER3, HPCA, HS3ST2, HSBP1L1, HSD11B2, HSD17B14, HSPB8, IDH3B, IFI30, IFRD1, IGF2BP1, IGFLR1, IL10RB, IL11, ILRUN, IMP3, INCA1, INO80D, INSYN1, IRF2BP2, IRF5, IRGQ, ITFG2, ITPKB, ITSN2, JMJD6, KANSL1, KCNJ12, KCNJ4, KCNK6, KHDC4, KIF21B, KLC3, KLHL11, LAMP1, LANCL2, LARP1, LASP1, LCP1, LMTK3, LPIN2, LRGUK, LRRC37A3, LRRC41, LRRC59, LSM12, LURAP1L, LZTS2, M6PR, MAD2L1BP, MAF, MAFF, MAFG, MAP3K1, MAPK1, MARK4, MARVELD2, MARVELD3, MBD1, MCOLN3, MCUR1, MED10, MFGE8, MGA, MICAL1, MIEN1, MLPH, MON2, MPP2, MRPL37, MSX2, MTF1, MTO1, MYLIP, NAGLU, NANP, NCOA3, NDUFAF5, NEU1, NEUROD2, NF2, NFAT5, NFATC1, NFKBID, NFX1, NFXL1, NKIRAS2, NMNAT2, NMRK2, NOM1, NPHS1, NRBP1, NRDE2, NSUN2, NSUN5, NUDT5, NUDT9, OAT, ORAI2, ORMDL3, OSBPL2, PABPC4, PAF1, PCDH1, PDCD6IP, PDE12, PDE4DIP, PDGFA, PDP2, PDXDC1, PDXK, PEA15, PER3, PET117, PEX13, PGAP4, PHAX, PIAS1, PIK3C3, PIK3CD, PIM1, PIP4P1, PIP5K1A, PKIB, PLA2G4C, PLD6, PLEKHB2, PLEKHM1, PLIN2, PLPP3, PLXDC1, PLXNA2, POFUT2, POLDIP2, POLR1B, POLR1F, POLR2C, POLR3A, POPDC1, PPARD, PPM1H, PPP1R15A, PPP1R15B, PPP6C, PPRC1, PPT1, PRKCA, PRKCD, PRKD2, PRMT2, PRMT2IP, PRSS8, PSAP, PSMC4, PTGES, PTPRM, PTRHD1, PXDC1, QPRT, RAB11FIP1, RAB1A, RAB35, RAB3GAP1, RAB9A, RABGEF1, RAD54L2, RALB, RANBP10, RANBP3, RAP1GAP, RARA, RASA4B, RBM20, RBM33, RELCH, REPIN1, RGL1, RHBDF1, RHOBTB1, RHOQ, RIMOC1, RLF, RNF220, RPS6KA1, RRAGC, RRAGD, RTCA, RUFY3, RUNDC1, SACK1B, SACM1L, SAE1, SAFB, SAMD8, SAP30BP, SASH1, SAT2, SCAF4, SCAMP5, SCG3, SCN1B, SCN3B, SEC13, SENP5, SEPTIN3, SETD2, SFXN3, SGSH, SHANK1, SHPK, SIRT1, SLC17A5, SLC20A1, SLC25A36, SLC25A44, SLC25A48, SLC35D1, SLC35F6, SLC38A1, SLC38A7, SLC41A1, SLC6A8, SMAD3, SMCR8, SNAP47, SNCAIP, SNRNP70, SNX19, SNX30, SOAT1, SON, SOX6, SPAG9, SPECC1, SPNS1, SPRING1, SQSTM1, SRP68, SRRM1, SRRM3, SRSF4, STING1, SUGP2, SULT2A1, SUPT7L, SWAP70, SYN3, SYT5, TAF1C, TAF4B, TAF6L, TANGO2, TATDN2, TBC1D13, TBC1D14, TBX3, TEC, TEX10, THAP8, THUMPD2, TINCR, TLK2, TMBIM1, TMBIM6, TMEM115, TMEM192, TMEM91, TMPRSS2, TNFRSF10B, TNRC6A, TNRC6B, TOR1AIP2, TP53BP2, TP53INP2, TRIB3, TRIP10, TRIP6, TRMU, TRPV3, TRUB1, TSC1, TSFM, TSPAN11, TTC39A, TXLNB, UAP1L1, UBAP2L, UBE2B, UBE2Q1, UBE4A, UBR2, UCK1, UNC50, UQCRFS1, USF2, USP32, VAMP8, VDR, VGF, VPS11, VPS18, VPS26A, VPS35, VPS53, VSTM2L, VTI1A, WASHC2C, WBP2, WDFY1, WDR43, WHAMM, WIPF2, WNK3, WSB1, WWC1, YTHDF1, YTHDF2, ZBTB2, ZBTB40, ZC3H11A, ZC3HAV1, ZCCHC8, ZFAND5, ZGPAT, ZNF154, ZNF207, ZNF282, ZNF385A, ZNF426, ZNF541, ZNF543, ZNF585B, ZNF611, ZNF622, ZNF736, ZNF850, ZSWIM6

Column: abb0205_Table_S1.xls-TFEB_targets-symbol
Caption: abb0205_Table_S1.xls
Genes (552): ABR, ABRACL, ABRAXAS2, ACBD3, ACOX1, ACP5, ACTR1A, ACYP2, ADM, AFF4, AHRR, AKAP10, AKAP8, ALPK3, AMHR2, ANAPC1, ANK1, ANKLE2, ANKRD12, ANKRD40, ANKRD6, AP1G1, AP3D1, AP5Z1, ARFGEF2, ARHGAP26, ARHGAP35, ARHGEF18, ARK2N, ARL8A, ARL8B, ARSK, ASAH1, ASB6, ASXL2, ATF5, ATG14, ATG2A, ATP1A3, ATP6V0D1, ATP6V1F, ATP6V1H, ATXN1L, ATXN2, AXIN2, B3GNT2, B3GNT8, B3GNT9, BCL2L1, BEX3, BHLHE40, BMPR2, BRD4, BRSK1, C19orf47, C1R, CABLES1, CAP1, CC2D1A, CC2D1B, CCDC120, CCDC178, CCDC6, CCNG1, CCNK, CD164, CD177, CD2BP2, CD68, CDC25A, CDC25B, CDHR1, CDIP1, CDK12, CDK15, CDK4, CELF1, CEMIP, CENPT, CEP250, CERT1, CHAT, CHD4, CHIC1, CHP2, CHRNB2, CLK1, CLN3, CLTA, CLTC, CNOT4, COL5A3, COMMD10, COPB1, COPB2, COPS5, CORO1C, CPEB3, CPNE4, CPPED1, CREB3, CREBZF, CRKL, CRLF3, CSNK1D, CSRNP2, CTSK, CUL5, CYBRD1, CYP20A1, CYP2S1, DAPK1, DAPK3, DCDC2, DCTN4, DDHD1, DDIT3, DDX17, DDX23, DDX42, DDX46, DDX47, DHX16, DHX30, DHX34, DHX58, DHX9, DIDO1, DIRAS3, DLL3, DLX4, DMKN, DNAJA2, DNAJC6, DOCK8, DPP9, DPY30, DTNBP1, DVL2, ECD, EDRF1, EEIG1, EEPD1, EFNA3, EIF3A, EIF3D, EIF4G1, EIF4H, ELOF1, EML2, ENAH, ERAL1, ERCC3, ERP29, ETV3, EXOC6B, EXOC7, FAM50A, FAM53C, FBXO22, FBXO31, FDX2, FEM1B, FGD3, FICD, FLCN, FNDC3A, FNDC5, FTL, FUCA2, FUT1, GABARAPL2, GAD1, GADD45A, GADD45G, GAL3ST4, GALM, GALNT14, GALNT5, GAPVD1, GATAD2B, GCC1, GDAP1, GDF11, GET3, GET4, GID8, GIPC1, GLOD4, GNS, GOLGA3, GORASP2, GOSR1, GOT2, GPATCH1, GPATCH3, GPR158, GPR19, GPRC5A, GRIN2D, GRM4, GSN, GTF2B, GTPBP4, H2BC12, HADHB, HDAC9, HELZ, HERC4, HEXIM1, HINT3, HLA-DMB, HMCES, HNRNPF, HOMER3, HPCA, HS3ST2, HSBP1L1, HSD11B2, HSD17B14, HSPB8, IDH3B, IFI30, IFRD1, IGF2BP1, IGFLR1, IL10RB, IL11, ILRUN, IMP3, INCA1, INO80D, INSYN1, IRF2BP2, IRF5, IRGQ, ITFG2, ITPKB, ITSN2, JMJD6, KANSL1, KCNJ12, KCNJ4, KCNK6, KHDC4, KIF21B, KLC3, KLHL11, LAMP1, LANCL2, LARP1, LASP1, LCP1, LMTK3, LPIN2, LRGUK, LRRC37A3, LRRC41, LRRC59, LSM12, LURAP1L, LZTS2, M6PR, MAD2L1BP, MAF, MAFF, MAFG, MAP3K1, MAPK1, MARK4, MARVELD2, MARVELD3, MBD1, MCOLN3, MCUR1, MED10, MFGE8, MGA, MICAL1, MIEN1, MLPH, MON2, MPP2, MRPL37, MSX2, MTF1, MTO1, MYLIP, NAGLU, NANP, NCOA3, NDUFAF5, NEU1, NEUROD2, NF2, NFAT5, NFATC1, NFKBID, NFX1, NFXL1, NKIRAS2, NMNAT2, NMRK2, NOM1, NPHS1, NRBP1, NRDE2, NSUN2, NSUN5, NUDT5, NUDT9, OAT, ORAI2, ORMDL3, OSBPL2, PABPC4, PAF1, PCDH1, PDCD6IP, PDE12, PDE4DIP, PDGFA, PDP2, PDXDC1, PDXK, PEA15, PER3, PET117, PEX13, PGAP4, PHAX, PIAS1, PIK3C3, PIK3CD, PIM1, PIP4P1, PIP5K1A, PKIB, PLA2G4C, PLD6, PLEKHB2, PLEKHM1, PLIN2, PLPP3, PLXDC1, PLXNA2, POFUT2, POLDIP2, POLR1B, POLR1F, POLR2C, POLR3A, POPDC1, PPARD, PPM1H, PPP1R15A, PPP1R15B, PPP6C, PPRC1, PPT1, PRKCA, PRKCD, PRKD2, PRMT2, PRMT2IP, PRSS8, PSAP, PSMC4, PTGES, PTPRM, PTRHD1, PXDC1, QPRT, RAB11FIP1, RAB1A, RAB35, RAB3GAP1, RAB9A, RABGEF1, RAD54L2, RALB, RANBP10, RANBP3, RAP1GAP, RARA, RASA4B, RBM20, RBM33, RELCH, REPIN1, RGL1, RHBDF1, RHOBTB1, RHOQ, RIMOC1, RLF, RNF220, RPS6KA1, RRAGC, RRAGD, RTCA, RUFY3, RUNDC1, SACK1B, SACM1L, SAE1, SAFB, SAMD8, SAP30BP, SASH1, SAT2, SCAF4, SCAMP5, SCG3, SCN1B, SCN3B, SEC13, SENP5, SEPTIN3, SETD2, SFXN3, SGSH, SHANK1, SHPK, SIRT1, SLC17A5, SLC20A1, SLC25A36, SLC25A44, SLC25A48, SLC35D1, SLC35F6, SLC38A1, SLC38A7, SLC41A1, SLC6A8, SMAD3, SMCR8, SNAP47, SNCAIP, SNRNP70, SNX19, SNX30, SOAT1, SON, SOX6, SPAG9, SPECC1, SPNS1, SPRING1, SQSTM1, SRP68, SRRM1, SRRM3, SRSF4, STING1, SUGP2, SULT2A1, SUPT7L, SWAP70, SYN3, SYT5, TAF1C, TAF4B, TAF6L, TANGO2, TATDN2, TBC1D13, TBC1D14, TBCE, TBX3, TEC, TEX10, THAP8, THUMPD2, TINCR, TLK2, TMBIM1, TMBIM6, TMEM115, TMEM192, TMEM91, TMPRSS2, TNFRSF10B, TNRC6A, TNRC6B, TOR1AIP2, TP53BP2, TP53INP2, TRIB3, TRIP10, TRIP6, TRMU, TRPV3, TRUB1, TSC1, TSFM, TSPAN11, TTC39A, TXLNB, UAP1L1, UBAP2L, UBE2B, UBE2Q1, UBE4A, UBR2, UCK1, UNC50, UQCRFS1, USF2, USP32, VAMP8, VDR, VGF, VPS11, VPS18, VPS26A, VPS35, VPS53, VSTM2L, VTI1A, WASHC2C, WBP2, WDFY1, WDR43, WHAMM, WIPF2, WNK3, WSB1, WWC1, YTHDF1, YTHDF2, ZBTB2, ZBTB40, ZC3H11A, ZC3HAV1, ZCCHC8, ZFAND5, ZGPAT, ZNF154, ZNF207, ZNF282, ZNF385A, ZNF426, ZNF541, ZNF543, ZNF585B, ZNF611, ZNF622, ZNF736, ZNF850, ZSWIM6
